Paper: PMC12491326
Gene lists read by software from the paper's tables and supplementary files (Rummagene). Names were converted to human gene symbols, whatever the organism studied; row order is not kept.

Column: fmed-12-1650931.nxml-Table_2-Variable
Genes (12): NCAM1 MLH1 MUC1 KRT7 MUC2 CDKN2A TP53 MSH6 KIT MSH2 MUC6 MUC5AC
